Paper: PMC10134351
Gene lists read by software from the paper's tables and supplementary files (Rummagene). Names were converted to human gene symbols, whatever the organism studied; row order is not kept.

Column: CAM4-12-9024-s010.xlsx-GSE15372-TABLE_S2_Differential_expression_genes_DEGs_in_GSE15372
Caption: Spearman correlation analysis revealed that all correlation coefficients between different samples were >0.92 (Figure **S2**)  Table S2  Click here for additional data file
Genes (580): A2M, ABCA5, ABCC2, ABCD2, ACAT2, ACKR3, ACLY, ACO2, ACSM3, ACTA2, ACTG2, ACTN3, ADAM23, ADGRE1, ADGRG6, ADGRL3, ADGRL4, ADTRP, AFF2, AGR2, AIFM1, AK1, ALDH1A1, ALDOC, AMBN, ANKEF1, ANKRD1, ANKRD7, ANO3, ANXA1, ANXA10, ANXA3, AOPEP, APOBEC3B, ARHGAP5, ARHGEF15, ARHGEF6, ARL4C, ARSJ, ASGR1, ASNS, ASPH, ATAD2, ATF3, ATF5, ATOX1, ATP10B, ATP8A1, ATRNL1, AUTS2, BAMBI, BCL11A, BICC1, BMAL2, BMP5, BMP7, BPGM, BRINP3, BST2, BTD, BTG1, BUB1, C5, C8B, CA4, CADPS2, CALD1, CALML4, CAMKMT, CAND2, CAPN3, CASP2, CAV1, CCIN, CCND2, CCNE2, CCNF, CCR1, CCR5, CCT6B, CCT8, CD160, CD34, CD36, CD55, CD7, CD70, CD74, CDC25A, CDC42EP3, CDC45, CDC6, CDH10, CDH2, CDK14, CDKN2C, CDO1, CEMIP, CENPI, CEP72, CETN2, CFAP74, CFH, CHD5, CHRM3, CHRNA3, CLEC1B, CLGN, CLPB, CNN1, COBLL1, COL11A1, COL16A1, COL1A2, COL21A1, COL3A1, COL6A1, COL6A3, COLGALT2, CORO1A, CPEB1, CRABP1, CRABP2, CREG1, CRIM1, CRISP3, CSN3, CSTA, CTSH, CTSO, CTSV, CXADR, CXCL6, CXCR4, CYFIP2, CYP26A1, CYP39A1, DACT1, DBI, DCAF16, DCAF4, DCLK1, DEF8, DEPTOR, DHCR24, DKK2, DLG2, DMRT1, DNAJC16, DNM3, DOCK10, DSC2, DSN1, DSP, DTL, DUSP1, E2F8, EBP, EDA2R, EDNRA, EEF1E1, EGR2, ELL, ELMO1, EMD, EML4, EN1, ENDOG, EOLA1, EOLA2, EPS8, ERCC6L, ESPL1, ESRP1, ETNPPL, EVA1B, EVC, EWSR1, EXO1, F2R, F2RL1, F3, FAM107A, FAM193A, FANCI, FBN2, FBXO22, FDFT1, FDPS, FGF2, FGF21, FGGY, FH, FLNA, FOLH1, FOS, FOSB, FOXC1, FOXM1, FRY, FTCD, G6PD, GABRA5, GATM, GBE1, GBF1, GBP1, GCAT, GFRA1, GINS2, GLRB, GLUL, GNRH2, GPC1, GPR52, GRAMD2B, GRB14, GRIK2, GRK5, GRM1, GSAP, GSG1, GUCY1A1, GUCY1B1, H1-0, H2AC25, H3-4, HAPLN1, HAUS5, HAUS7, HEBP1, HEY1, HMGCR, HMGCS1, HNRNPA2B1, HOXA10, HOXA2, HOXB2, HOXC13, HOXD11, HOXD13, HPGD, HPRT1, HROB, HSP90AA1, HSPA14, HSPA2, HTATIP2, HTR1F, HYAL1, IBA57, ICA1, IDH2, IDH3G, IDI1, IDS, IDUA, IFI44L, IFT70A, IFT74, IGFBP3, IGFBP5, IKZF3, IL11RA, IL13RA2, IL1RAPL1, IL21R, IL33, INSIG1, INSL6, INTS1, ISL1, ISYNA1, ITGA2, ITGA7, ITGAL, ITPR2, ITPRID2, JAG1, JAM2, JPH3, JUN, KANK1, KCND1, KCNE4, KCNJ16, KCNJ2, KDM4C, KERA, KIF14, KIF5C, KIFAP3, KLF2, KLF4, KLHL41, LAGE3, LAMP3, LCN2, LDAF1, LGALS3, LGALS3BP, LGR5, LIG1, LIMCH1, LIMD1, LIPF, LIPG, LOX, LOXL1, LOXL2, LPAR1, LRRC17, LRRC40, LRRC8B, LRRTM4, LSS, LTF, LTK, LY6E, MAB21L4, MACIR, MAGI2, MAP4K2, MAP7, MAPK4, MCM10, MCM5, MCOLN3, MDFIC, MECP2, MEF2C, MEOX2, MEST, MGAT4C, MGP, MICA, MICB, MLLT3, MME, MMP1, MMP10, MMP15, MMP3, MMRN2, MNMIP1, MOK, MORC4, MORN1, MPP1, MRC1, MREG, MRFAP1L1, MT1H, MT1HL1, MT2A, MTM1, MTMR1, MUSK, MVD, MYBL1, MYBL2, MYCL, MYL5, MYL9, NCAPG2, NCAPH, NCAPH2, NDNF, NDUFA9, NEFL, NES, NFX1, NGF, NIBAN1, NOL4, NOVA1, NR0B1, NR3C1, NR5A2, NR6A1, NRIP1, NSDHL, NT5DC2, NUDT13, NUDT18, NUPR1, ODAM, OGFOD3, OGFRL1, OLFML3, OR10J1, P2RX7, P3H2, PACRG, PCDH7, PCSK5, PDE1A, PDE4B, PDGFC, PDGFRA, PDGFRL, PDK3, PDLIM1, PDZK1, PEG10, PELI2, PERP, PHF14, PHLDA1, PIK3R3, PIR, PITX2, PKIA, PKM, PLA2G4A, PLAC1, PLAGL1, PLAT, PLEKHA4, PLK2, PLPPR4, PLSCR4, PLXDC1, PMAIP1, PNMA2, PODXL2, POLA2, POLR1D, PPARG, PPM1H, PRDM13, PRDX1, PRPH, PRR16, PRRG4, PRRX1, PRSS12, PRSS16, PSG2, PSMB1, PSMB8, PSMB9, PSMD1, PSMD2, PSMD3, PTGER2, PTGS2, PTPRR, PTX3, PYROXD1, RABGAP1, RAD51, RAD51AP1, RAD54L, RAP2C, RBM14, RCAN3, RETREG1, RFC2, RGS16, RGS5, RHOB, RIBC2, RIMS2, RNF128, RNFT2, ROR1, RPL39L, RRAD, RRM2, RTL8C, RTN1, S100A4, SALL1, SCML1, SEC24D, SEL1L3, SEM1, SEMA3E, SEMA6D, SERPINA3, SERPINE2, SFXN3, SGCE, SGCG, SGK1, SHCBP1, SHMT1, SIGIRR, SINHCAF, SIRT2, SLC1A4, SLC27A2, SLC27A6, SLC38A4, SLC44A1, SLC5A7, SLC75A1, SLC9A6, SLIT2, SMAGP, SMPD1, SNAP91, SNCA, SNRPA1, SNRPD3, SOSTDC1, SPAG5, SPAG6, SPC25, SQOR, SRD5A1, SRGN, SRPX, STAG3, STARD13, STAT4, STAU2, STC1, STYK1, SYNGR1, SYNGR4, TAGLN, TCF4, TENM3, TFPI2, TGFBR2, TGIF1, THNSL1, TIMM8A, TIMP2, TJP2, TK1, TLE1, TLL1, TM4SF1, TMEM158, TMEM35A, TMPRSS15, TNFSF18, TNIP2, TNS3, TOM1L1, TPM1, TPM2, TPM4, TREM2, TRIB2, TRIB3, TRPC6, TRPV2, TRPV4, TSC22D3, TSPAN12, TSPAN13, TSPAN7, TSPAN8, TTC17, UNC93A, UST, VAMP1, VAMP7, VBP1, VCAN, VCL, VRK1, WDR62, WDR76, YRDC, ZBBX, ZNF157, ZNF239, ZNF267, ZNF273, ZNF415, ZNF423, ZNF75D, ZNF804A, ZNF835, ZZEF1

Column: CAM4-12-9024-s010.xlsx-GSE28646-TABLE_S2_Differential_expression_genes_DEGs_in_GSE28646
Caption: Spearman correlation analysis revealed that all correlation coefficients between different samples were >0.92 (Figure **S2**)  Table S2  Click here for additional data file
Genes (1147): AARS1, ABAT, ABCD2, ABCD3, ABT1, ACLY, ACOX3, ACTA2, ACTG2, ACTN3, ACVR2B, ADAMTS1, ADAMTS20, ADAMTS3, ADAMTS5, ADCY7, ADGRG1, ADGRG6, ADGRL2, ADGRL3, ADGRL4, ADM, AFF4, AGR2, AGT, AGTR1, AIRIM, AKAP6, ALAD, ALDH1A1, ALDH2, ALX1, AMIGO2, AMOTL2, AMPH, ANG, ANGPT1, ANK3, ANKRD1, ANKRD12, ANKRD36B, ANXA1, ANXA3, ANXA6, AOPEP, AP1AR, AP1S2, AP4E1, APOE, APPL1, AQR, ARB2A, AREG, ARHGAP24, ARHGAP28, ARHGAP5, ARHGDIB, ARHGEF2, ARHGEF40, ARID3A, ARID3B, ARID5B, ARL4A, ARMCX2, ARMCX3, ARMCX6, ARNT2, ASCC2, ASCC3, ASF1A, ASNS, ASPH, ASTN2, ATF3, ATG2B, ATOX1, ATP1B1, ATP2B1, ATP8A1, AXL, B4GALT6, B4GAT1, BAALC, BACE2, BAMBI, BAX, BBS1, BBS7, BCAS4, BCL6, BCR, BDNF, BEGAIN, BEX1, BEX4, BHLHE40, BHLHE41, BIK, BMP5, BRINP3, BRIP1, BST2, BTG1, BTN3A2, C11orf71, C1S, C1orf115, C1orf54, C2orf68, C5, CA11, CA14, CA2, CABP1, CALCA, CALCB, CALCOCO2, CALD1, CAMK2N1, CAMTA2, CAND2, CAPG, CAPN1, CARD8, CARS2, CASP4, CAV1, CAV2, CAVIN2, CBR1, CBR3, CCDC181, CCDC28A, CCL2, CCL20, CCN2, CCND2, CCND3, CCNO, CCPG1, CCR1, CCR5, CCRL2, CCT6B, CD160, CD164, CD248, CD36, CD55, CD70, CD9, CDC16, CDC37L1, CDC40, CDC42BPB, CDC50B, CDH10, CDH12, CDH2, CDKAL1, CDS1, CEACAM1, CEBPA, CEBPB, CEBPG, CEMIP2, CENPQ, CEP63, CERS4, CES2, CHAC1, CHAF1B, CHCHD7, CHEK2, CHODL, CHRNA9, CHST4, CITED2, CKAP2, CKB, CLGN, CLIP1, CLIP3, CLK1, CLN5, CNGA1, CNN1, CNN2, CNNM1, COCH, COG2, COL11A1, COL1A2, COL4A5, COL4A6, COL5A2, COLEC10, COLEC12, COLGALT2, COMMD9, CP, CPA2, CPE, CPS1, CPT1A, CRABP1, CRADD, CREM, CRIM1, CRIP1, CRIP2, CRIPT, CRYAB, CSGALNACT1, CSGALNACT2, CSRNP2, CSTA, CSTPP1, CTBS, CTH, CTPS1, CTPS2, CTSK, CXADR, CXXC4, CYB5A, CYB5R2, CYFIP2, CYP1B1, CYP26A1, CYP26B1, DAAM1, DAB2, DACT1, DAG1, DCAF17, DCLK1, DCLRE1A, DCN, DDAH1, DDIT3, DDIT4, DDX17, DDX21, DENND1B, DEPTOR, DGKA, DHRS3, DIAPH2, DIMT1, DIRAS3, DIS3, DKK1, DKK2, DKK3, DLG2, DLK1, DLX5, DLX6, DMD, DNAJC22, DNAJC6, DNASE2, DOCK10, DOK5, DPYSL4, DRC9, DSG2, DUSP2, DUSP6, DYNC1LI1, DYNLT1, DYNLT3, DZIP1, EBF2, EBI3, ECHDC1, EDNRA, EEF1A2, EFEMP1, EFEMP2, EFNB2, EGFL6, EGR2, EGR3, EIF1B, EIF2B1, EIF5A2, ELOVL4, EMP1, ENC1, ENO3, ENPP2, EOLA2, EPB41L3, EPB41L4B, EPHA3, EPHA7, EPHX2, EPM2AIP1, EPS15, EPS8, ERBB4, ERCC5, EREG, ERMP1, ERO1A, ERVMER34-1, ESRP1, ESRRG, ETAA1, ETV1, EVL, EXPH5, EXT1, EYA4, EZR, F12, FABP4, FABP5, FAIM, FAM107A, FAM110B, FAM13A, FAM184A, FAM50B, FAR2, FARP1, FBLN5, FBXL7, FBXO46, FCER1A, FCGRT, FCHO1, FDFT1, FDPS, FDXR, FERMT1, FERMT2, FEZ1, FGF13, FGF2, FGF20, FGF21, FGG, FGL1, FHIT, FHOD1, FLNA, FLNC, FLRT1, FN1, FOCAD, FOSL1, FOXD1, FOXE1, FOXF2, FOXG1, FOXN2, FOXO3, FSTL1, FTO, FUT1, FXYD5, FYN, FZD2, FZD6, GABARAPL1, GABRB1, GAD1, GADD45A, GALNT14, GALNT2, GAMT, GARS1, GAS1, GASK1B, GBP1, GCA, GCG, GCH1, GCLC, GEMIN2, GGH, GHR, GLA, GLDC, GLUL, GNAI1, GNAL, GNPAT, GOLGA8N, GOT1, GPATCH2, GPC3, GPC4, GPM6A, GPR20, GPR85, GPX1, GRB14, GREM2, GSAP, GSG1, GSTM2, GSTM3, GSTT2, GTF2IRD1, GTF3C2, GTPBP2, GYG2, H1-0, H2BC12, H2BC12L, H2BC6, H2BC9, HAND2, HBS1L, HCRTR2, HDAC2, HDAC9, HEBP1, HEBP2, HECA, HERC6, HERPUD1, HES1, HEXB, HEY1, HIVEP2, HMGA2, HNRNPA3, HOXA5, HOXB13, HOXB2, HOXB5, HOXB6, HOXB7, HOXB9, HOXC13, HOXC6, HPSE, HSD17B4, HSPA13, HSPB1, HSPBAP1, HTATIP2, HTR1F, HTRA1, ID1, ID2, ID3, IFI44L, IFIT2, IFNGR1, IFRD1, IGF1R, IGF2R, IGFBP2, IGFBP3, IGFBP6, IL12A, IL13RA2, IL1R1, IL1RAPL2, INA, INAVA, INHBA, INHBE, INPP1, INPP4B, IPO4, IPO5, IRS2, ISG20, ISL1, ISOC2, ITGA6, ITGB1BP2, ITM2A, ITPR3, JAG1, JAM2, JMJD1C, JUN, JUNB, KATNA1, KCNH2, KCNJ16, KCNJ2, KCNMA1, KCNN2, KIF5C, KLF10, KLF11, KLF13, KLF2, KLF4, KLF5, KLF6, KLHL27, KLHL3, KLHL41, KMT5A, KPTN, KRT18, LACTB2, LAMA2, LAMB1, LAMP3, LDB3, LGALS8, LHX2, LIAS, LIF, LIG1, LIN28A, LIPG, LITAF, LMO3, LMO4, LMOD1, LOX, LOXL2, LPAR1, LPL, LPXN, LRIG1, LRP4, LRP8, LRRC17, LRRC37A2, LTN1, LUC7L3, LUM, LXN, MAB21L2, MAGED2, MAGI2, MAN1A1, MAP1A, MAP1LC3B, MAP3K5, MARCKS, MARCKSL1, MATCAP2, MBL2, MBNL3, MCTP1, MDFIC, MDK, ME1, MECOM, MED23, MEF2A, MEF2C, MEGF8, MEIS1, MEIS2, MEST, MET, METTL9, MFAP2, MFAP5, MFSD6, MGP, MGST2, MIA, MIA3, MICAL1, MID1, MID1IP1, MITF, MLH1, MME, MMP1, MMP12, MMP8, MMRN1, MMRN2, MNS1, MOCOS, MOK, MORC3, MORC4, MOSPD2, MPC1, MPZL2, MRC1, MRPS27, MRS2, MSX1, MT1H, MT1HL1, MT1X, MT2A, MTARC2, MTCL1, MTHFD2, MTMR11, MTMR4, MTMR6, MTUS1, MUSK, MXD1, MYBL1, MYL9, MYLK, MYLK3, MYO1B, MYO5C, MYO6, MYOC, MYOF, NAALAD2, NAGK, NAP1L2, NAP1L3, NARF, NAV2, NBEA, NCOA3, NDNF, NDRG4, NDUFA3, NEBL, NECTIN3, NEDD9, NEFL, NELL2, NEO1, NES, NFE2, NHERF1, NIBAN1, NID1, NID2, NKX3-1, NLGN1, NLGN4X, NLRP2, NME4, NMNAT2, NMRK1, NMU, NOAZFP, NOL3, NOTCH3, NOVA1, NPIPA1, NPR3, NPTX2, NR0B1, NR1D2, NR2F2, NR3C1, NREP, NRG1, NRIP1, NRTN, NRXN1, NT5E, NTS, NUDT15, NUDT4, NUDT6, NUP58, NUPR1, NXPE3, NYNRIN, OBSL1, OCA2, OFD1, OGFRL1, OLFML1, OLFML3, ONECUT1, OPN3, OSMR, OSR2, OSTF1, OSTM1, OXTR, P2RX4, P2RX5, PAOX, PARD6B, PARP1, PAX2, PAX9, PBX1, PBX3, PCDH17, PCDH9, PCDHB8, PCID2, PCK2, PCM1, PCMT1, PCOLCE2, PCP4, PDE4B, PDGFC, PDGFD, PDGFRA, PDGFRL, PDLIM1, PDLIM7, PDZD2, PDZK1, PDZRN3, PEA15, PEG10, PERP, PEX7, PGGT1B, PHC1, PHKB, PHLDA3, PI15, PIK3C2G, PIK3R1, PIK3R3, PITX1, PKIA, PLA2G12A, PLA2G4A, PLA2G4C, PLAA, PLAAT3, PLAC8, PLAG1, PLAU, PLAUR, PLBD1, PLCG2, PLCL2, PLEKHB1, PLEKHF2, PLEKHO1, PLLP, PLPP3, PLPPR4, PLS1, PLTP, PLXDC2, PLXNC1, PMAIP1, PMP2, PMP22, PNKP, PNMA8A, POLR1F, POLR3C, POU3F2, PPARG, PPIC, PPM1H, PPP1R14B, PPP1R14D, PPP1R15A, PPP2R2B, PPP3CA, PPP4R3B, PPWD1, PRAME, PRAMEF11, PRAMEF12, PRDM13, PRELID3A, PREP, PRKACB, PRKAR2B, PRKCH, PRKD1, PRKD2, PRKX, PRMT3, PRNP, PROCR, PROS1, PROSER1, PRRG4, PRRX1, PRSS16, PRSS23, PSD3, PSG4, PSG5, PSG6, PSG9, PSMB10, PSMB8, PSMB9, PSPH, PSTPIP2, PTCD2, PTGER4, PTGS2, PTP4A2, PTPN3, PTPRE, PTPRF, PTPRG, PTPRK, PTX3, PUDP, PVR, PXMP4, PYGM, PYROXD1, QKI, QPRT, RAB21, RAB29, RAB32, RAB33B, RABGAP1L, RABL6, RAD50, RAD51B, RADX, RALYL, RANBP17, RAP1GAP2, RAP2B, RARB, RASSF1, RBM47, RBMS3, RBP1, RBPMS, RCBTB2, RERGL, REV3L, RGCC, RGL1, RGS1, RGS16, RGS2, RGS3, RGS4, RGS5, RHOBTB1, RIN2, RIPK2, RIPK4, RIT2, RNASE4, RND3, RNF115, RNF125, RNF144A, RNF146, RNFT2, RNMT, ROBO1, ROBO3, RPL31, RPS27L, RPS6KA2, RRAGB, RRAGC, RRP15, RSAD2, RTN1, RTN2, RUNDC3B, RUNX3, S100A10, S100A2, S100A5, S100A6, S100P, SACS, SALL2, SARS2, SASH1, SAT1, SATB1, SCG2, SCML1, SCYL2, SDC2, SEC63, SEL1L3, SEMA3A, SEMA3C, SEMA3D, SEMA3E, SEMA6D, SEPHS2, SERINC1, SERINC5, SERPINA3, SERPINB1, SERPINB2, SERPINB8, SERPINE2, SERPING1, SFN, SGCE, SGCG, SGK1, SGPL1, SGPP1, SH2D4A, SH3BP4, SHOX2, SHTN1, SIAH1, SIAH2, SIGIRR, SIX2, SKA1, SKAP1, SKIL, SLC12A6, SLC16A4, SLC19A2, SLC1A4, SLC25A12, SLC25A20, SLC25A21, SLC25A23, SLC27A2, SLC27A6, SLC2A10, SLC31A1, SLC35F2, SLC35G2, SLC38A1, SLC38A4, SLC39A14, SLC39A8, SLC3A2, SLC48A1, SLC4A7, SLC5A1, SLC5A3, SLC6A15, SLC7A1, SLC7A11, SLC7A5, SLF2, SLIT2, SLITRK3, SMAGP, SMARCA2, SMCO4, SMPD2, SMPDL3A, SMPX, SNAP91, SNCA, SNN, SNX16, SNX3, SNX7, SOCS2, SOCS6, SORBS2, SOSTDC1, SOX9, SPAG1, SPARC, SPART, SPATS2L, SPHK1, SQOR, SQSTM1, SRD5A3, SRPX, SSPN, SSUH2, SSX2IP, STARD13, STAT1, STC1, STON1, STRA6, STX7, STXBP5L, STYXL1, SUCLA2, SV2A, SVIL, SWAP70, SYBU, SYNM, SYT1, TACC2, TAF4B, TAGLN, TAGLN2, TANC2, TARBP1, TBC1D4, TBP, TBR1, TCEA1, TCF4, TDO2, TDRD3, TENT5A, TES, TFAP2A, TFDP1, TGFB1I1, TGFB2, TGFBI, TGFBR3, TGIF1, TGIF2, THAP10, THBS1, TIGAR, TIMP1, TJP2, TLE1, TLX3, TM4SF1, TM4SF4, TM7SF2, TM7SF3, TMEM126B, TMEM187, TMEM242, TMEM267, TMEM268, TMEM35A, TMEM38B, TMEM97, TMOD3, TNFRSF10D, TNFRSF11B, TNFRSF21, TNFRSF9, TNFSF18, TNFSF4, TNFSF9, TNIP3, TNNC1, TNNT1, TOM1L1, TOX, TP53BP1, TP53I3, TPM1, TRAK2, TRAPPC2, TRDMT1, TRIB2, TRIB3, TRIM16, TRIM22, TRIM36, TRIM38, TRIM9, TRIP13, TSC22D3, TSPAN1, TSPAN31, TSPAN8, TSPYL4, TTC17, TTC33, TTLL7, TUBGCP3, TUFT1, TUG1, TULP4, TUSC2, TXK, TXNIP, TXNL4B, TYRP1, UBE2B, UBE2L6, UBE2W, UBXN8, UEVLD, UGCG, UNC13A, UNC5B, UPF3A, UPK1A, UROS, USP11, UST, VAMP1, VAMP8, VAT1, VCAN, VCL, VEGFC, VGLL3, VLDLR, WARS1, WASHC3, WBP4, WDR41, WDR45, WFDC1, WLS, WNT5A, WNT5B, XBP1, XCL1, XK, XPC, YBX2, YRDC, ZBTB24, ZC2HC1A, ZCCHC8, ZDHHC13, ZFC3H1, ZFHX4, ZFP69B, ZFPM2, ZFYVE26, ZHX2, ZIC1, ZNF10, ZNF106, ZNF107, ZNF141, ZNF165, ZNF222, ZNF248, ZNF254, ZNF274, ZNF350, ZNF415, ZNF419, ZNF423, ZNF426, ZNF432, ZNF532, ZNF571, ZNF614, ZNF692, ZNF770, ZNF804A, ZNF85, ZNF91

Column: CAM4-12-9024-s010.xlsx-GSE58470-TABLE_S2_Differential_expression_genes_DEGs_in_GSE58470
Caption: Spearman correlation analysis revealed that all correlation coefficients between different samples were >0.92 (Figure **S2**)  Table S2  Click here for additional data file
Genes (1141): AASS, ABCA1, ABCB1, ABCC2, ABCC3, ABHD14B, ABLIM2, ACE2, ACMSD, ACOT9, ACP6, ACTA2, ACTG1, ACTG2, ACTN4, ACVRL1, ADAD2, ADCY9, ADGRB3, ADH6, ADM, ADM5, ADRB2, AFAP1L1, AFTPH, AHCTF1, AHI1, AIFM2, AK1, AK4, AKAP19, AKR1C3, ALDH1A1, ALDH1A2, ALDH1A3, ALDH2, ALDH3A1, ALKBH6, ALYREF, AMH, ANK1, ANKRD22, ANKRD33, ANKRD34B, ANKRD37, ANKS4B, ANO8, ANTXR2, ANXA1, ANXA8L1, AOX1, AP1S2, AP3B2, AP3M1, APH1A, APLP1, APLP2, APMAP, APOBEC3C, APOC1, APOM, APP, ARHGAP19, ARHGAP33, ARHGAP4, ARHGDIB, ARHGEF4, ARHGEF6, ARIH1, ARK2C, ARL14EP, ARL4D, ARMC12, ARMH4, ARNT2, ARPC1B, ASCL2, ASH2L, ASIC3, ASMTL, ASS1, ATAD2, ATF5, ATG16L2, ATOSB, ATP1A1, ATP1B1, ATP5PB, ATP6V0D1, ATP6V1B1, ATP7B, AXL, B2M, B3GAT3, B3GNT2, B4GALNT1, B4GALT5, BAIAP2L2, BATF3, BCKDHA, BCL9, BCO1, BEGAIN, BEST1, BICRA, BICRAL, BID, BIK, BIVM, BMP2, BMP7, BNC2, BOP1, BPI, BRWD3, BTBD1, BTG1, C1RL, C2CD5, C2orf15, C3, C3orf52, C4orf46, C5, C5AR1, C8G, CA11, CA12, CA2, CA4, CACNA1H, CADM4, CALCRL, CALD1, CAMK2B, CAMK2N2, CANT1, CAPN12, CAPN13, CAPNS1, CAPZA2, CARMIL1, CASC3, CATSPERB, CBLN1, CBX1, CBX5, CCDC134, CCDC167, CCDC28B, CCDC34, CCDC50, CCDC57, CCL2, CCL3L3, CCN1, CCN2, CCN3, CCNC, CCNO, CCNP, CCNYL1, CCT2, CCZ1, CD1D, CD24, CD248, CD44, CD68, CD83, CDH1, CDH16, CDH17, CDK12, CDK14, CDK2, CDKN1A, CDKN2A, CDS1, CDS2, CEBPD, CELA3A, CELF6, CELSR3, CEMIP2, CENPF, CENPN, CENPP, CERCAM, CERS2, CFAP68, CFB, CHD1, CHKA, CHMP5, CHN2, CHST13, CHST15, CHST2, CHST9, CHSY3, CITED1, CKMT1A, CKS1B, CLASRP, CLDN2, CLDN7, CLDND2, CLIP3, CLIP4, CLMP, CLPTM1, CMBL, CMTM3, CNN3, CNOT3, CNTNAP2, COL27A1, COL4A2, COL5A3, COL6A1, COL7A1, COMMD5, CORO7, COX19, COX7A1, CPA4, CPLX1, CPLX3, CPNE7, CPNE8, CPQ, CPVL, CRACDL, CRIM1, CRIP1, CRIP2, CRYAB, CRYL1, CRYM, CRYZL1, CSGALNACT1, CSNK2A1, CSNK2A3, CSRP2, CT45A5, CTAGE6, CTNNAL1, CTNNB1, CTSC, CXADR, CXCL10, CXCL8, CYB5A, CYP27A1, CYP27B1, CYP2B6, CYP2C9, CYP2E1, CYP2J2, CYP4F11, CYP4V2, CYP51A1, DAD1, DCHS1, DDC, DDRGK1, DDX60, DEFB1, DENND2A, DENND2B, DENND5B, DEPTOR, DESI2, DHCR7, DHRS2, DIP2C, DLG2, DMRTC2, DNAAF11, DNAAF19, DNAH1, DNAJC15, DNAJC22, DNAJC25-GNG10, DNER, DNM3, DOCK11, DOCK8, DOK4, DONSON, DPCD, DPP4, DPYSL3, DPYSL4, DRAM1, DRD4, DRG1, DSCAML1, DSG2, DUSP12, DUSP5, DUSP6, DUSP8, DYNLL2, DYNLT3, E2F5, EBF3, EBI3, ECH1, ECHDC2, ECSCR, EDN2, EEF1A2, EEIG2, EFHD1, EFNA1, EFR3A, EHD4, EIF4H, ELF1, ELMO3, ELOVL4, ELOVL6, EMILIN2, EML4, EMP1, EMP3, EMX1, ENC1, ENG, ENPP1, ENPP4, ENTREP2, ENY2, EPCAM, EPHB1, EPHB6, EPHX1, ERAP2, ERCC8, EREG, ERF, ERMP1, ETNK2, EXD3, EXOSC5, EXTL2, F2RL1, FABP3, FABP6, FAM107A, FAM107B, FAM114A1, FAM131A, FAM216A, FAM217B, FAM219B, FAM221A, FAM43B, FAM53A, FAS, FAT1, FBRSL1, FBXL16, FBXO7, FBXO8, FCGBP, FEN1, FERRY3, FGF9, FHDC1, FHL1, FHOD1, FIGNL2, FJX1, FKBP1A, FKBP5, FMNL2, FOCAD, FOLR1, FOLR3, FOXA1, FOXC1, FOXD1, FOXD4L1, FOXF2, FOXO1, FRMD4A, FRMD6, FSCN1, FSTL1, FSTL3, FUOM, FUT4, FXYD2, FZD3, FZD4, GAGE6, GAK, GAL, GAL3ST1, GALNT11, GAS1, GAS2L3, GATA5, GATC, GBP1, GCLM, GCNT1, GDF15, GEMIN2, GGT1, GGTLC2, GJA1, GLIPR2, GLMP, GLRX, GLRX3, GLYCTK, GNAI1, GNG10, GNG12, GNG2, GNG7, GOLGA8B, GOLT1A, GPBAR1, GPER1, GPR15LG, GPR35, GPRC5A, GPX1, GRAMD1C, GRIN2C, GRINA, GUCY1B1, H1-2, H2AC6, HAT1, HBA2, HDAC4, HDHD5, HDIP1, HERC6, HES1, HES6, HEY2, HGD, HGFAC, HIKESHI, HIP1, HJURP, HLA-B, HLA-DMA, HLA-DMB, HNF4G, HOGA1, HOMER2, HOXB5, HOXB6, HOXC13, HOXD1, HOXD10, HOXD11, HOXD3, HOXD4, HOXD9, HPSE, HS3ST1, HSD11B1L, HSD11B2, HSD3B7, HSF1, HSPA2, HSPA8, HSPH1, HYAL1, IBTK, ID2, ID4, IDH2, IDNK, IDUA, IFI16, IFI27, IFI27L2, IFI30, IFI35, IFI44, IFI6, IFIH1, IFIT1, IFIT2, IFIT3, IFNE, IFNLR1, IFT140, IFT25, IFT46, IGFBP6, IL17RB, IL1A, IL32, ILF2, INHBB, INKA1, INPP4B, INSIG1, IRF2BP1, IRF3, ISG15, ISG20, ISM1, ISOC2, ITGA2, ITGAV, ITGB2, ITGB3, ITIH4, KCNK12, KCNK13, KCNS3, KCTD13, KDM6A, KIF12, KIF2A, KIF3B, KIF3C, KIF5C, KISS1, KLC1, KLF2, KLF5, KLHL13, KLHL20, KLHL29, KLK10, KLK11, KLK13, KMT2B, KNSTRN, KPNA4, KRCC1, KRT18, KRT19, KRT24, KRT7, L3HYPDH, LAD1, LAP3, LASP1NB, LBP, LCN2, LDAH, LEMD1, LETM2, LGALS4, LHFPL6, LHPP, LIF, LIMA1, LINGO1, LIPA, LITAF, LMNA, LMNB1, LMO4, LOC728392, LOXL4, LRP3, LRRC23, LRRC56, LRRC8C, LRRFIP1, LRRN4, LSM3, LTB4R, LTBP4, LYG1, LYPD4, MACROD1, MAJIN, MAL, MAMDC2, MAN2A2, MAP3K1, MAP3K21, MAP3K5, MAP6D1, MAPK11, MARCKSL1, MAT1A, MCOLN2, MCRIP2, MCUB, MED27, MEIS1, MERTK, MET, METTL27, MEX3B, MFGE8, MFHAS1, MFNG, MFSD6, MGME1, MIB2, MICAL2, MISP, MKLN1, MKX, MLXIPL, MLYCD, MMAB, MMP11, MMP7, MOB3B, MORN2, MORN4, MOV10L1, MRPL45, MRPL51, MRPS16, MRPS21, MRPS23, MSLN, MSRB3, MT1A, MT1X, MT2A, MTHFR, MUC13, MX1, MYB, MYH10, MYL5, MYOM2, MYPOP, NALF1, NAPRT, NAPSA, NCKAP1, NDC1, NDUFA3, NDUFAB1, NDUFB6, NELL2, NEO1, NES, NFIA, NFIB, NFKBIZ, NFU1, NGEF, NHERF4, NHLRC2, NIBAN1, NICN1, NID2, NINJ2, NLRP1, NME1-NME2, NME7, NOMO3, NOP53, NOS3, NOSTRIN, NOXA1, NOXO1, NPAS2, NPC1L1, NR0B2, NR1H3, NR1H4, NSF, NTN1, NTN5, NTS, NUP155, NUP37, OAF, OAS1, OAS3, OASL, OAT, OBSCN, OCA2, OCIAD2, ODAD2, ODAD4, ODC1, OGDHL, OGG1, OLFM1, OLFML1, OLR1, ORAI3, OSBP2, OSBPL5, OSTF1, P3H2, P4HTM, PADI3, PAGE1, PALLD, PAPSS2, PAQR6, PAWR, PCCA, PCDH20, PCED1B, PCOLCE, PCOLCE2, PCSK9, PDE2A, PDGFC, PDGFRL, PDIA6, PDP1, PDZD2, PDZK1IP1, PELI2, PELO, PGAM1, PGM1, PHEX, PHF10, PHKA2, PHTF1, PHYHD1, PI3, PIGS, PIGZ, PIK3C2B, PIK3CD, PIWIL1, PJA1, PJA2, PKDCC, PKNOX1, PKP2, PLA2G3, PLAGL2, PLAU, PLAUR, PLCB2, PLCH2, PLEKHA3, PLEKHA4, PLEKHM1, PLXNA3, PLXNB1, PNCK, PNPLA7, POPDC1, PPL, PPM1M, PPP1R15A, PPP1R7, PPP1R9A, PPP2R3C, PREB, PRELID3B, PRIM1, PRKCA, PRKDC, PRMT5, PRMT9, PRODH, PRODH2, PROM1, PROM2, PROS1, PRRX2, PRUNE2, PSD2, PSMA1, PSMB2, PSMB9, PSMC1, PSMD10, PSMD7, PSMD8, PSMD9, PSTPIP2, PTBP2, PTGDS, PTGER4, PTGES, PTGES3, PTGFRN, PTGR1, PTH1R, PTPRH, PTPRM, PUDP, PVR, PXMP2, QPRT, RAB11FIP5, RAB12, RAB26, RAB28, RAB32, RAB33B, RAB3B, RAB40B, RAC1, RADX, RAE1, RANBP1, RAP1GAP, RAP2A, RAPGEF3, RAPGEF6, RAPH1, RASEF, RB1, RBKS, RBM4, RBM47, RDH11, RDH13, REEP1, RELA, RELL2, RELN, RENBP, RGMA, RGS2, RHBDL1, RHEX, RHOB, RHOBTB3, RIGI, RILPL1, RIN2, RNASEL, RNASET2, RND3, RNF123, RNF144A, RNF144B, RNF145, RNFT1, ROBO3, RPL17, RPL21, RPRD2, RPSA2, RRAGB, RRAS2, RRM2, RRP15, RRP7A, RRP9, RSAD1, RSPH1, RTL6, RTL8B, RTN4RL2, RYR3, S100A10, S100A11, S100A3, SACK1A, SACK1D, SAMD4B, SAMD5, SAMD9, SAXO5, SCG2, SCG5, SCGB1D2, SCGB2A1, SCML2, SCNN1D, SDC2, SDCBP, SEC14L4, SEC23B, SEC61G, SECISBP2L, SEMA3B, SEMA4A, SEMA4F, SEMA6A, SEPTIN3, SERINC1, SERINC5, SERPINA5, SERPINE1, SERPINE2, SERTAD4, SETBP1, SETDB1, SGCE, SGK1, SH2B3, SH2D5, SH3BGRL2, SH3GL3, SH3GLB1, SIK1, SIRPA, SKAP1, SLC16A10, SLC17A3, SLC17A7, SLC1A5, SLC20A2, SLC25A29, SLC25A40, SLC30A1, SLC38A2, SLC39A6, SLC44A2, SLC48A1, SLC51B, SLC67A1, SLC6A16, SLC6A17, SLC6A6, SLC6A8, SLC7A9, SLC9A1, SLC9A8, SLCO4A1, SLFN12, SMAD7, SMARCA2, SMC1B, SMIM11, SMIM24, SMIM30, SMPDL3B, SMTNL2, SNCA, SNRNP200, SNRNP40, SNTB1, SNX27, SNX5, SNX7, SORT1, SOWAHC, SOX4, SOX8, SPG21, SPNS3, SPP1, SPRY2, SPTBN4, SPTLC2, SRRM3, SRXN1, SSBP2, SSBP4, SSR2, SSX1, SSX5, ST3GAL2, STAMBPL1, STARD10, STARD3NL, STING1, STK25, STK32B, STOX2, SULT1C2, SYBU, SYK, SYMPK, SYNE4, SYT17, SYTL4, TACC1, TACC3, TAGLN, TAGLN2, TASOR, TASP1, TBC1D17, TBC1D4, TBC1D9B, TBCB, TBKBP1, TCEAL9, TCF7L1, TCL1B, TCN2, TDRD7, TFAP2C, TFPI, TGFB3, TGM2, THNSL2, THY1, THYN1, TIAM1, TIGAR, TINAG, TINF2, TJP3, TLCD4, TLE4, TLE6, TLN2, TM4SF1, TM4SF4, TM4SF5, TMED10, TMEM109, TMEM126A, TMEM135, TMEM143, TMEM144, TMEM145, TMEM14A, TMEM150A, TMEM151A, TMEM158, TMEM171, TMEM175, TMEM178A, TMEM198, TMEM237, TMEM238, TMEM63A, TMEM82, TMEM86B, TMEM88, TMEM91, TMEM94, TMPRSS4, TMSB15A, TMT1B, TMTC3, TMX4, TNF, TNFAIP3, TNFRSF14, TNFRSF6B, TNNC1, TNNI3, TOMM70, TOX3, TP53, TP53BP1, TPM2, TPM3, TPM4, TPMT, TPSG1, TPX2, TRIB1, TRPC6, TRPM4, TSLIG3C, TSPAN1, TSPAN3, TSPAN5, TSPAN8, TSPAN9, TTC38, TUBA1A, TUBA1B, TUBB3, TUBB4A, TUBB6, TUSC1, TWSG1, TXNDC5, TXNRD1, TXNRD2, TYMS, UBA7, UBB, UBTD1, UBTD2, UCHL3, UCP2, UGT1A6, UGT2B11, UHRF1, ULK3, UNC13D, UNC5A, UNC5B, UQCR11, USH1C, USP22, USP3, UST, UTP18, VCAN, VGF, VNN1, VOPP1, VPS13C, VPS25, VWA8, WAPL, WASHC4, WDR1, WDR27, WDR43, WNT5A, XRN2, YME1L1, ZBED2, ZBTB11, ZBTB32, ZC3H12A, ZDHHC14, ZFP36, ZHX3, ZKSCAN3, ZMYND12, ZNF239, ZNF285, ZNF296, ZNF419, ZNF467, ZNF470, ZNF480, ZNF524, ZNF529, ZNF541, ZNF573, ZNF579, ZNF605, ZNF615, ZNF618, ZNF689, ZNF721, ZNF76, ZNG1E, ZPLD1, ZSCAN5A

Column: CAM4-12-9024-s014.xlsx-Up-TABLE_S3_Differential_expression_genes_DEGs_identified_by_using_the_RRA_software_package
Caption: that cisplatin‐sensitive and ‐resistant cell lines could be clearly separated in each dataset (Figure **S3**)  Table S3  Click here for additional data file
Genes (113): ABCC2, ADAMTS1, ADAMTS5, ADGRG6, ALDH1A1, ALDH2, ANKRD1, ANXA1, ANXA3, AXL, C3, CALCB, CALD1, CAV1, CCL2, CCL20, CD55, COL1A2, CRIM1, CRIP2, CT45A5, CXCL8, DCLK1, DOCK10, DSG2, ELOVL4, EMP1, ENC1, EREG, FAM107A, FGF2, FOXD1, FOXF2, GBP1, HEY1, HOXC13, HSPA2, IFI16, IFI27, IFI44, IFIT2, IGFBP6, IL18, IL1A, IL1B, IL32, IL6, INPP4B, JAG1, KCNJ16, KCNJ2, KIF5C, KLF2, KRT18, LIPG, LITAF, LOX, LOXL1, LOXL2, MAL, MAP4K2, MCUB, MME, MMP1, MSLN, MT1X, MT2A, NELL2, NFIB, NIBAN1, NT5E, OSMR, PCSK5, PDE4B, PDGFC, PDLIM1, PLAU, PSG5, PSMB8, PSMB9, PTGER2, PTGR1, PTPRK, QPRT, RAB32, RIGI, RND3, RRM2, S100A10, SALL1, SAMD9, SCG2, SCML1, SERPINA3, SERPINE1, SERPINE2, SGCE, SRGN, SRPX, STAG3, STARD13, STAT4, TACC1, TFPI2, TGFBI, TGFBR2, TGM2, TIMP2, TM4SF1, TMEM35A, TPM2, UST, XCL1

Column: CAM4-12-9024-s014.xlsx-Down-TABLE_S3_Differential_expression_genes_DEGs_identified_by_using_the_RRA_software_package
Caption: that cisplatin‐sensitive and ‐resistant cell lines could be clearly separated in each dataset (Figure **S3**)  Table S3  Click here for additional data file
Genes (106): ACKR3, ACTA2, ACTG2, ADGRL4, AMBN, ANK3, ANKRD22, APOM, ARHGEF6, ARMCX2, ATP8A1, BEX1, BEX4, BRINP3, BTG1, C5, CCN3, CCND2, CDH10, CDH17, CDH2, CDS1, CKMT1A, CKMT1B, CLIP3, COL11A1, COL6A3, CYFIP2, CYP26A1, DEPTOR, DLX5, ELMO1, EOLA2, EPHA7, EPM2AIP1, ERBB4, F2RL1, FABP4, GAL, GALNT13, GLUL, GOLIM4, GPM6A, GPR50, GPX1, HBA2, HLA-DMB, HOXD10, HOXD11, HSPB1, ID2, IRS4, KRT24, LBP, LCN2, LGR5, LIN28A, LIN28B, LMO4, LOC728392, LRRTM4, MAP7, MEF2C, MEIS1, MEST, MID1, MLH1, MMP10, MMP3, MYL5, NDNF, NEFL, NEIL3, NOVA1, NRN1, OCA2, PAGE1, PDGFD, PDGFRL, PELI2, PIK3R3, PLA2G4A, PMP2, PRRX2, PSTPIP2, PTPRR, PTX3, RADX, RBM47, RGS16, RGS5, RNF128, SC5D, SLC27A6, SLIT2, SLITRK3, SNCA, SOSTDC1, STXBP5L, TCF4, TNFRSF14, TSPAN7, TSPAN8, UBB, ZNF415, ZNF721

Column: CAM4-12-9024-s007.xlsx-Univariate_Cox_forest_plot-TABLE_S5_Differential_expression_genes_DEGs_related_to_prognosis_identified_by_univariate_Cox_regression_analyses
Caption: degree of connection were identified as hub genes by using the cytohubba plugin (Table **S5**)  Table S5  Click here for additional data file
Genes (23): ANKRD22, AXL, COL1A2, COL6A3, EMP1, GBP1, HOXD10, HOXD11, IFI27, LMO4, LOXL2, PDE4B, PSMB8, PSMB9, SERPINE1, SLITRK3, STARD13, TGFBI, TGFBR2, TGM2, TSPAN7, UBB, UST

Column: CAM4-12-9024-s007.xlsx-top_20_Hub-TABLE_S5_Top_20_hub_gene_list
Caption: degree of connection were identified as hub genes by using the cytohubba plugin (Table **S5**)  Table S5  Click here for additional data file
Genes (20): ACTA2, CAV1, CCL2, CDH2, COL1A2, CXCL8, FGF2, IL18, IL1A, IL1B, IL6, LCN2, LOX, MMP1, MMP3, PLAU, RIGI, SERPINE1, TGFBR2, TIMP2

Column: CAM4-12-9024-s013.xlsx-Sheet1-TABLE_S6_Differential_expression_genes_DEGs_in_TCGA-OV
Caption: of which 92 were significantly upregulated and four were significantly downregulated (Figure 4A, Table **S6**)  Table S6  Click here for additional data file
Genes (96): ADAM12, ADAMTS12, ADAMTS2, ADRA1B, AEBP1, AHNAK2, APOA1, C1orf116, CCN2, CCN4, CDH11, CLDN16, CLMP, CNTN1, COL10A1, COL11A1, COL12A1, COL1A1, COL1A2, COL3A1, COL5A1, COL5A2, COL6A1, COL6A2, COL6A3, COL8A1, COMP, CSMD2, CTSK, CXCL1, CXCL14, DCN, DIO2, ELAPOR1, EPYC, ETV1, F13A1, FAP, FBN1, FN1, FNDC1, FOSB, GALNT5, GFRA1, GJB2, GPRC5A, INHBA, ISM1, ITGA11, ITGBL1, KIF26B, KRT16, KRT6A, LAMA3, LIX1, LOX, LRRC15, LUM, MEGF10, MFAP4, MFAP5, MMP11, MMP13, MMP2, MMP7, NKD2, NT5E, NTM, OMD, PLAU, PLK2, PMEPA1, POSTN, PRRX1, PTGER3, PTGIS, SCEL, SERPINB2, SERPINE1, SFRP2, SFRP4, SHISA2, SORCS2, SST, SVEP1, TENM3, THBS2, TIMP3, TNC, UPK1B, VCAN, VGLL3, VSTM2L, WNT7A, ZIC2, ZNF469
